Source: Rummagene, which extracts columns of genes from supplementary tables. Genes are given as human symbols even where the study used another organism, and not in the table's order.

Genes (12): MAMLD1 F10 F12 F8 F11 F5 F9 ID1 ATP5PF F3 F2 F7
Column: 41467_2023_Article_38868.nxml--Fragment
Caption: Georgia07-like genotype II and NH/P68-like genotype I ASFVs have been detected in fields in China**1**  Homology of each fragment of recombinant JS/LG/21 with the corresponding fragment of genotype I and genotype II African swine fever virusesIDStartF1F2F3F4F5F6F7F8F9F10F11F12F13F14F15F16F17F18F19F20

Genes (11): MAMLD1 F10 F7 F9 F8 ATP5PF F2 F3 F5 F11 F12
Column: 41467_2023_38868_MOESM3_ESM.xlsx-Supplementary_Dataset_1-Unnamed_1
Caption: discrete fragments from highly virulent genotype II virus in the novel recombinant viruses bear **1**  Supplementary Data 1

Paper: PMC10226439
